Gene lists read by software from the paper's tables and supplementary files (Rummagene). Names were converted to human gene symbols, whatever the organism studied; row order is not kept.

Genes (14): RPS17 RPS25 RPS5 RPS23 RPS26 PSMD1 RPS16 RPS13 RPS21 RPS19 RPS15 RPS20 RPS24 RPS18
Column: behavsci-15-00593.nxml-Table_1-Item

Genes (10): RPS27 RPS5 RPS16 RPS23 RPS20 RPS13 PSMD1 RPS24 RPS18 RPS15
Column: behavsci-15-00593.nxml-Table_8-Item

Paper: PMC12109481
